Paper: PMC6065387 (part 1 of 2)
Gene lists read by software from the paper's tables and supplementary files (Rummagene). Names were converted to human gene symbols, whatever the organism studied; row order is not kept.

Column: 41598_2018_29837_MOESM6_ESM.xlsx-Class1_sites_one-shot-Gene_names
Caption: organoids. In total, 21,516 phosphopeptides were identified from triplicate experiments (Fig. 5C and Table **S5**)  Supplementary dataset5
Genes (1432): AAK1 AARS1 ABCA12 ABCC1 ABCC3 ABCF1 ABI1 ABLIM1 ABLIM2 ABR ACAP2 ACIN1 ACLY ACSS2 ACTL6A ACTR8 ADAM17 ADAM9 ADCY6 ADD1 ADNP ADRM1 AFAP1 AFAP1L2 AFDN AFF1 AFF4 AFTPH AGAP1 AGFG1 AGPS AHCTF1 AHNAK AIFM1 AIFM3 AJUBA AKAP1 AKAP13 AKAP17A ALDOA ALDOC ALG3 ALKBH5 ALS2 ANAPC1 ANK3 ANKHD1 ANKIB1 ANKLE2 ANKRD11 ANKRD17 ANKRD54 ANKS1A ANKS4B ANKZF1 ANLN ANO8 ANP32A AP1AR AP3D1 APC API5 APIP APOOL ARAF ARFGAP1 ARFGAP2 ARFGEF2 ARFIP1 ARGLU1 ARHGAP21 ARHGAP32 ARHGAP4 ARHGAP5 ARHGAP8 ARHGEF1 ARHGEF10 ARHGEF16 ARHGEF2 ARHGEF5 ARHGEF7 ARID1A ARID3A ARID4A ARK2N ARL6IP4 ARMC10 ARMCX3 ASAP1 ASCL2 ASPSCR1 ATAD1 ATAD2 ATF2 ATG16L1 ATG9A ATN1 ATP5F1B ATP5MJ ATR ATRIP ATXN2 ATXN2L AXIN1 BACC1 BACH1 BAD BAG4 BAG6 BAIAP2 BAIAP2L1 BAIAP2L2 BAP1 BAZ1A BAZ1B BAZ2A BAZ2B BCKDHA BCL10 BCL11A BCL11B BCL9 BCLAF1 BCLAF3 BDKRB2 BIN1 BIRC6 BMS1 BOD1L1 BOP1 BPTF BRAF BRAT1 BRD1 BRD4 BRF1 BRI3BP BRIP1 BUB3 BUD13 BZW1 C1orf226 C1orf35 C2CD2 C2CD5 C6orf132 C9orf78 CA9 CAAP1 CAD CAMSAP3 CANX CAP1 CARHSP1 CARMIL1 CASC3 CAST CBFA2T2 CBLC CBR1 CBX3 CBX4 CBX8 CC2D1A CCDC124 CCDC137 CCDC167 CCDC6 CCDC86 CCDC88C CCDC9 CCNA2 CCNK CCNL1 CCNL2 CCNT2 CCNY CCRL2 CCT2 CCT4 CCT6A CD276 CD2AP CD2BP2 CD44 CDC37 CDC42BPB CDC42BPG CDC42EP4 CDCA3 CDCA5 CDHR5 CDK12 CDK13 CDK7 CDK9 CDKN1B CDKN2AIP CDV3 CDX2 CDYL CELF1 CENPA CENPB CENPC CENPF CEP170B CEP43 CFL1 CGN CHAF1B CHAMP1 CHCHD3 CHCHD6 CHD1 CHD2 CHD4 CHD8 CHEK2 CHMP2B CIAPIN1 CISD3 CIT CIZ1 CKB CLASP1 CLASP2 CLASRP CLCC1 CLCN2 CLDN3 CLDN4 CLDN7 CLINT1 CLIP1 CLIP2 CLK3 CLMN CLN3 CLN6 CLNS1A CLTA CLTC CMTM4 CNKSR3 CNNM3 CNNM4 CNOT12 COBLL1 COG7 COIL COL17A1 COMT COPB2 CPNE1 CPOX CPSF1 CPSF7 CRACDL CREB1 CRISP3 CRTC2 CSNK1E CSRP1 CSTF3 CTDSPL2 CTNNA1 CTNNB1 CTNND1 CTPS1 CTTN CUL4A CWC22 CWF19L1 CXADR CXXC1 DAPK2 DBN1 DBNL DCAF1 DCAF10 DCAF11 DCAF15 DCK DCP1A DCP1B DCUN1D5 DDB2 DDX10 DDX17 DDX20 DDX21 DDX23 DDX24 DDX42 DDX50 DDX51 DDX54 DEF6 DENND4C DFFA DGKZ DHCR7 DHX15 DHX16 DIAPH1 DIAPH2 DIDO1 DIS3L2 DKC1 DMAC2 DNAJB6 DNAJC11 DNAJC17 DNAJC5 DNAJC6 DNAJC8 DNMT1 DNPH1 DNTTIP2 DOCK6 DOCK7 DOCK9 DOP1B DOT1L DPF2 DSG2 DSN1 DSP DTD1 DYNC1LI1 DYNC1LI2 E4F1 EBAG9 ECT2 EDC3 EDC4 EEA1 EEF1B2 EEF1D EEF2 EEPD1 EFHD2 EFNB1 EHMT2 EIF1AD EIF2A EIF2AK4 EIF2B4 EIF2S1 EIF3A EIF3B EIF3C EIF3D EIF4B EIF4E EIF4ENIF1 EIF4G1 EIF4G2 EIF4G3 EIF5B ELF1 ELOA EML3 EML4 EMSY ENAH ENO1 EP300 EP400 EPB41 EPB41L1 EPB41L2 EPB41L4B EPB41L5 EPHB4 EPN1 EPPK1 EPS15 EPS15L1 EPS8 EPS8L2 EPS8L3 ERBIN ERCC5 ERF ERP29 ESF1 ETHE1 EVPL EXO1 EXOC1 EXOC2 EXOC4 EXOSC5 F11R FAM117B FAM13A FAM171A1 FAM53B FAM53C FARP1 FARP2 FARSA FASN FASTKD4 FBL FBRSL1 FBXO42 FCHO2 FHIP1B FIP1L1 FKBP15 FKBP3 FKBP4 FLII FLNB FLVCR1 FMNL2 FNBP1L FNTA FOXK1 FOXK2 FOXO3 FOXP1 FRMD8 FRYL FTH1 FTSJ3 FUBP3 FUNDC2 FXYD3 FZD7 G3BP1 GAB1 GABBR2 GABPA GAPDH GAPVD1 GART GATAD2B GBF1 GDAP1 GFER GFPT1 GIGYF2 GIMAP2 GIT1 GJB1 GLYR1 GMIP GMPR2 GOLGA2 GOLGA4 GORASP2 GPA33 GPATCH8 GPHN GPRC5A GPS1 GRK2 GSDMD GSE1 GTF2F1 GTF2I GTF3C2 GTF3C3 GTPBP4 GUCY1A1 GYS1 H1-0 H1-10 H1-3 H1-4 H1-5 H2AX H4C1 HAT1 HCFC1 HDAC1 HDAC2 HDAC4 HDAC6 HDAC7 HDGF HDGFL2 HEATR5B HECTD1 HECTD4 HEPH HERC1 HES1 HEXIM2 HIRIP3 HJURP HLA-A HMG20A HMGA1 HMGA2 HMGB1 HMGB2 HMGCR HMGCS1 HMGN1 HMGN4 HMGXB4 HNF4A HNF4G HNRNPA0 HNRNPA1 HNRNPA2B1 HNRNPA3 HNRNPAB HNRNPC HNRNPD HNRNPF HNRNPH3 HNRNPK HNRNPLL HNRNPM HNRNPU HNRNPUL1 HNRNPUL2 HP1BP3 HPS4 HSD17B4 HSD17B7 HSF1 HSH2D HSP90AA1 HSPB1 HSPD1 HSPH1 HTATSF1 HUWE1 HYPK IARS1 IBTK IGF2BP2 IL33 ILK IMMT INCENP INF2 INTS12 IQGAP1 IQGAP2 IRF2BP1 IRF2BP2 IRF2BPL IRS2 ISCU ITGB4 ITPK1 ITPR3 ITPRID2 ITSN1 ITSN2 IWS1 JADE3 JPH1 JPT1 KALRN KANK1 KAT7 KATNIP KBTBD11 KCMF1 KCTD3 KDM1B KDM2A KDM2B KDM3A KDM5B KHSRP KIAA1217 KIAA1671 KIDINS220 KIF13A KIF13B KIF16B KIF1C KIF21A KIF21B KIF5B KIFAP3 KLC1 KLC2 KLC4 KMT2B KMT2D KPNA3 KRI1 KRT18 KRT19 KRT20 KRT8 KTN1 LAD1 LAMTOR1 LARP1 LARP4B LARP7 LATS1 LBR LCOR LDLRAP1 LEMD3 LEO1 LGALS4 LIG1 LIG3 LIMA1 LIMD1 LIMK2 LIN7B LMNA LMNB1 LMNB2 LMO7 LNPEP LRBA LRRC1 LRRC47 LRRFIP1 LRWD1 LSM11 LSM14A LSR LUC7L LUZP1 LYN MACROH2A1 MACROH2A2 MAGED2 MAGI1 MAGI3 MAP1S MAP2K2 MAP3K20 MAP3K21 MAP3K4 MAP3K7 MAP4 MAP7 MAP7D1 MAPK6 MAPK8IP3 MAPKAPK5 MAPRE1 MAPRE3 MAPT MARCKS MARCKSL1 MARK2 MARK3 MARVELD2 MAST2 MATR3 MAVS MBD1 MBD3 MBOAT1 MBOAT7 MCAT MCM2 MCM4 MCRIP2 MCRS1 MCTP2 MECOM MED1 MED13 MED14 MED24 MEF2D MEPCE METTL14 METTL16 MFAP1 MGA MIA3 MIB2 MICAL3 MICALL2 MIDEAS MIEF1 MIF MINK1 MISP MKI67 MLF2 MLLT3 MON2 MORC2 MPLKIP MPRIP MPZL1 MRPL1 MRPS16 MRTO4 MSH6 MTA1 MTA2 MTA3 MTCL1 MTDH MTFR1L MTSS2 MTUS1 MVD MVP MYBBP1A MYC MYCBP2 MYH14 MYH9 MYO15B MYO18A MYO19 MYO1C MYO9B N4BP1 NAA10 NADK NAMPT NAPRT NARS1 NAT10 NBEAL2 NBN NCAPH NCAPH2 NCBP3 NCOA2 NCOA3 NCOA5 NCOA6 NCOR1 NCOR2 NDC1 NDRG1 NDRG2 NDRG3 NEDD1 NEDD4L NELFA NELFE NFIB NFIX NFKB1 NFRKB NFXL1 NGEF NHERF1 NHSL1 NHSL3 NIBAN2 NIPBL NKAP NMD3 NMNAT1 NMT1 NOC2L NOL8 NOLC1 NONO NOP2 NOP56 NOP58 NPDC1 NPM1 NR2C2 NRBP1 NSD3 NSFL1C NSUN2 NSUN4 NUCKS1 NUCLEOLIN NUFIP2 NUMA1 NUMB NUP107 NUP153 NUP188 NUP214 NUP35 NUP50 NUP93 NUP98 OCIAD1 OGFR ORC2 OSBP OSBPL3 OSBPL5 OSBPL7 OSTF1 OTUD4 OVOL2 OXSR1 PA2G4 PABIR1 PACS2 PAICS PAK1 PAK4 PALD1 PALM2AKAP2 PAN3 PANK2 PARN PARP4 PARVA PATL1 PAXX PBRM1 PCF11 PCIF1 PCK1 PCM1 PCYT1A PDAP1 PDCD4 PDCD5 PDE8A PDS5A PDS5B PDXDC1 PDZD8 PEA15 PEAK1 PELP1 PEX1 PFKFB2 PFKP PGAM1 PGRMC1 PGRMC2 PHACTR2 PHACTR4 PHB2 PHC2 PHF14 PHF20L1 PHF3 PHF8 PHIP PHKA2 PHRF1 PI4K2A PI4K2B PI4KA PI4KB PIEZO1 PIGR PIK3C2A PIMREG PITPNB PJA1 PKN2 PKP2 PKP3 PKP4 PLCB3 PLCG1 PLCH1 PLD1 PLEC PLEKHA1 PLEKHA2 PLEKHA5 PLEKHA6 PLEKHA7 PLEKHG3 PLIN3 PLPBP PML PNISR PNN PNPLA6 POF1B POGZ POLA1 POLR1F POLR2A POLR3C PPAN PPFIA1 PPFIBP1 PPFIBP2 PPHLN1 PPIG PPM1G PPM1H PPME1 PPP1CA PPP1CB PPP1R10 PPP1R11 PPP1R12A PPP1R14D PPP1R1B PPP1R3D PPP2R5D PPP4R3A PPP6R2 PRCC PRDM2 PRKAA1 PRKAB1 PRKAR2A PRKCD PRKD2 PRKDC PRKRA PRMT2IP PROSER2 PRP4K PRPF31 PRPF38B PRPF40A PRR15L PRR5 PRRC2A PRRC2C PSD3 PSEN1 PSIP1 PSMA5 PSMB10 PSMB5 PSMD1 PSMD2 PSMF1 PTBP1 PTBP3 PTCHD1 PTDSS1 PTDSS2 PTGES2 PTGES3 PTPN1 PTPN3 PTPN6 PTPRA PTS PUM1 PUM2 PURB PUS1 PVR PXN PYGO2 RAB11FIP1 RAB7A RAB8A RABGAP1 RACGAP1 RAD23B RAD54L2 RAF1 RALGAPA1 RALGAPB RALGPS2 RALY RAN RANBP1 RANBP2 RANBP3 RANBP9 RAPGEF6 RAPH1 RB1 RBBP6 RBM10 RBM12 RBM12B RBM14 RBM15 RBM15B RBM17 RBM25 RBM26 RBM3 RBM33 RBM34 RBM39 RBM4 RBM7 RBM8A RBMX2 RCC1 RECQL4 REEP3 REEP4 REPIN1 REPS1 REPS2 RETREG3 REXO4 RFC1 RGS14 RGS3 RHBDD1 RHBDF2 RIC1 RIF1 RIN1 RMDN3 RNF123 RNF168 RNF214 RNF31 RNPC3 RNPS1 ROCK2 RPAP1 RPGR RPL12 RPL13 RPL14 RPL15 RPL18A RPL19 RPL23A RPL29 RPL30 RPL34 RPL4 RPP30 RPRD2 RPS10 RPS15 RPS2 RPS20 RPS27 RPS3 RPS3A RPS6 RPS6KA1 RPS6KA3 RPS6KA4 RPS8 RPTOR RPUSD2 RRAS2 RRBP1 RREB1 RRP1B RRP36 RRP8 RSF1 RSL1D1 RSRC2 RTKN RUFY1 SACK1B SACK1E SACK1G SACK1H SAFB SAFB2 SAMD1 SAP130 SART3 SATB2 SCAF1 SCAF11 SCAF4 SCAMP3 SCFD1 SCML2 SCRIB SCYL2 SDAD1 SDE2 SEC16A SEC22B SEC31A SEC61B SEC63 SENP2 SENP3 SERBP1 SET SETD2 SETX SF3B2 SFT2D2 SGK2 SGPP1 SGTA SH2D4A SH3BGRL2 SH3BP1 SH3GL1 SH3KBP1 SH3PXD2A SHC1 SHROOM1 SHTN1 SIN3A SIPA1L1 SIPA1L3 SKIC2 SKP1 SLAIN2 SLBP SLC12A2 SLC16A1 SLC16A3 SLC19A1 SLC26A2 SLC27A2 SLC29A2 SLC35B2 SLC38A1 SLC39A10 SLC39A7 SLC4A2 SLC4A7 SLCO2B1 SLIRP SLK SMARCA4 SMARCA5 SMARCAD1 SMARCC1 SMARCC2 SMC4 SMG1 SMG7 SMPD3 SMPD4 SNAP23 SND1 SNIP1 SNRNP70 SNRPA1 SNTB1 SNTB2 SNX27 SON SORBS1 SORBS3 SORT1 SOWAHB SOWAHC SP110 SPAG9 SPATS2L SPCS2 SPECC1L SPEN SPINT2 SPIRE1 SPRY4 SPTAN1 SPTBN1 SRC SRCAP SREK1 SRFBP1 SRP19 SRP72 SRPK2 SRPRB SRRM1 SRRM2 SRRT SRSF1 SRSF10 SRSF11 SRSF2 SRSF3 SRSF4 SRSF5 SRSF6 SRSF7 SRSF8 SRSF9 SSB SSH3 SSR3 SSRP1 STARD3NL STIM1 STIM2 STK10 STK11IP STK39 STMN1 STOML2 STRIP1 STT3B STUB1 STX18 STX4 STX7 STXBP5 SUB1 SUCO SUDS3 SUGT1 SURF6 SYN3 SYNJ2 SYNPO SYNRG SYTL4 SYVN1 SZRD1 TAB3 TACC2 TACC3 TADA3 TAF12 TAF15 TAGLN2 TAOK1 TAOK3 TARBP2 TASOR TASOR2 TBC1D10B TBC1D15 TBC1D22A TBC1D4 TBC1D5 TBC1D9B TBL1XR1 TCEA1 TCF12 TCF20 TCOF1 TCP1 TENT4B TERF2IP TEX10 TEX2 TEX264 THOC2 THRAP3 THUMPD1 TIAM1 TIMM8A TIMMDC1 TJAP1 TJP1 TJP2 TJP3 TLE3 TLK1 TMC4 TMC5 TMC8 TMEM109 TMEM184B TMEM214 TMEM230 TMEM41B TMF1 TMPO TMPRSS2 TMX1 TMX2 TNIK TOE1 TOM1 TOM1L1 TOMM34 TOP2B TOR1AIP1 TP53 TP53BP1 TP53BP2 TP53I11 TP53RK TPD52 TPD52L2 TPI1 TPR TPX2 TRA2A TRA2B TRAFD1 TRAPPC12 TRAPPC14 TRIM2 TRIM24 TRIM25 TRIM28 TRIM33 TRIP10 TRIP12 TRIT1 TRMT1 TRMT5 TRPM4 TRPM7 TRRAP TSC2 TSLIG2 TSSC4 TTC3 TTC33 TTLL12 TVP23B TWF1 TWF2 U2AF1 U2AF2 U2SURP UBA1 UBAC1 UBAP2L UBE2J1 UBE2M UBE2O UBE2Q1 UBE3A UBN2 UBR4 UBR5 UBTF UGDH UHRF2 UNC13B UNG UNK USH1C USH2A USP15 USP16 USP20 USP24 USP32 USP36 USP39 USP4 USP42 USP5 USP7 USP8 UTP18 UTP20 UTP3 VAPB VARS1 VASP VCL VDAC1 VDAC2 VGLL4 VILL VIRMA VRK3 WAC WAPL WBP11 WBP4 WDR20 WDR26 WDR4 WDR43 WDR59 WDR62 WDR77 WIZ WNK1 WNK2 WNK4 WRNIP1 WTAP WWP2 XPO4 XRCC1 XRCC6 XRN2 YAP1 YBX1 YEATS2 YLPM1 YTHDC1 ZBTB21 ZBTB7A ZC3H11A ZC3H13 ZC3H14 ZC3H18 ZC3H4 ZC3H8 ZC3HAV1 ZC3HC1 ZCCHC17 ZCCHC8 ZCCHC9 ZDHHC23 ZDHHC5 ZFC3H1 ZFP36 ZFP36L2 ZFP90 ZFP91 ZFYVE21 ZFYVE26 ZKSCAN4 ZMYM2 ZMYM4 ZMYND8 ZNF106 ZNF185 ZNF217 ZNF22 ZNF227 ZNF316 ZNF318 ZNF326 ZNF516 ZNF592 ZNF609 ZNF629 ZNF638 ZNF644 ZNF652 ZNF672 ZNF687 ZNF740 ZNF782 ZYX

Column: 41598_2018_Article_29837.nxml--HCT116_spheroid_vs_HCT116_cell_D_method
Caption: analysis and KEA to compare differences in phosphosignaling between the 3D-cultured HCT116 spheroids and **2**  Lists of active kinases predicted by KEA using phosphosites that were significantly increased in the 3D-cultured samples compared to those in the 2D-cultured samples or identified only in the 3D-cultured samples (adjusted p value < 0.05)Kinase NameRPS6KA3PRKACAAKT1PRKCDSGK1SGK3MAPK9CDK17
Genes (8): CDK1 CDK2 GSK3B MAPK10 MAPK14 PAK4 PDK1 SGK1

Column: 41598_2018_Article_29837.nxml--Unnamed_4
Genes (5): AKT1 CDK17 PRKACA PRKCD SGK3

Column: 41598_2018_29837_MOESM4_ESM.xlsx-Class1_sites_Dispase_Up-Gene_names
Caption: were decreased in comparison to those collected using the CR method (Fig. 3B, Table **S3**)  Supplementary dataset3
Genes (239): AARSD1 ACIN1 ADAR AGFG1 AHCTF1 AHNAK AKAP11 ALS2 ALYREF ANKHD1 ANKIB1 ANO1 ARAF ARHGAP12 ARHGEF1 ASAP1 ATF2 ATP11B BAHCC1 BOD1L1 BOP1 CALD1 CAMK2D CAMSAP2 CARMIL1 CARMIL2 CCDC124 CD2AP CD2BP2 CDC23 CDCA3 CDKAL1 CEP350 CFAP36 CHD1 CIAPIN1 CLK4 CNBP CPOX CTPS1 CTTNBP2NL DBN1 DBNDD1 DCP1B DDX42 DENND4C DHCR7 DMXL1 DPH7 EGFR EIF2AK3 EIF4ENIF1 EIF5 EIF5B ELAC2 EMSY EP400 ERBB2 ERF ESF1 EVL EXOC4 EZR FASN FHIP2A FHOD1 FKBP8 FLCN FLNB FOSL2 FOXO3 GATAD2B GCFC2 GIT1 GNG12 GPKOW HDAC1 HMGA1 HMGCR HNRNPU HUWE1 IGF2BP2 IMMT INPP5F ITGA3 ITPRID2 JCAD KAT7 KIAA0930 KIAA1671 KLHDC4 KRT18 KRTCAP3 LAS1L LLGL2 LMNA LMNB2 LSM14A MAP1S MAP4 MAPK1 MAPK3 MARCKSL1 MATR3 MDC1 MED1 MED24 MET MTDH MTMR10 MYCBP2 MYO1C MYO9B NAB2 NAMPT NAV1 NCAPH NCKAP5L NEDD4L NELFE NOP2 NOP56 NPLOC4 NSUN5 NUP153 NUP188 NUP205 OSBPL10 OSBPL11 OSBPL3 PACSIN3 PBRM1 PCM1 PDAP1 PDCD11 PDLIM5 PDLIM7 PHC2 PHF2 PHF20 PHF3 PI4K2A PI4KA PKP4 PLIN3 PNN PNPLA2 PNPLA6 POLDIP2 POLDIP3 PPFIBP1 PPP1R12A PPP1R13L PRKAR2A PRP4K PRPF3 PRPF40A PRRC2A R3HCC1 RAD23B RALY RANBP1 RAPGEF2 RBM14 RBM7 RELCH RHBDF2 RIN1 RNF10 RNF8 RPS20 RRP1B RRP8 RTEL1 SACK1H SCAMP3 SETMAR SGPP1 SHTN1 SIN3A SIPA1L1 SLC35B2 SLC4A7 SLC7A6OS SLMAP SMPD4 SNAP23 SNTB2 SORBS3 SPECC1 SPTAN1 SRPK2 SRRM1 SRRM2 SSH3 STIM2 STMN1 STRN3 STXBP5 TACC3 TAF4 TANC1 TANC2 TAOK1 TASOR2 TBC1D9B TEAD3 TEX2 TFAM TJP1 TMEM131 TMEM230 TOP2A TP53BP1 TRIM25 TRIM28 TRRAP UBA1 UBAP2 UBR4 ULK3 UMPS USP8 VCL WDCP XPR1 YJU2 YPEL5 ZBTB21 ZC3HC1 ZFYVE16 ZKSCAN1 ZMYM4 ZMYND8 ZNF148 ZNF185 ZNF638 ZRSR2 ZYX

Column: 41598_2018_29837_MOESM4_ESM.xlsx-Class1_sites_Recovery_Up-Gene_names
Caption: were decreased in comparison to those collected using the CR method (Fig. 3B, Table **S3**)  Supplementary dataset3
Genes (136): AAK1 ACIN1 ADAM9 AHNAK ANLN APBB2 APC ARFGAP1 ARHGAP21 ARHGAP29 ARHGEF11 ARHGEF12 ARHGEF17 ARHGEF18 ARHGEF2 ARNT BET1 BORCS6 BRD4 BRI3BP BRWD1 BTF3 CAD CAMSAP1 CARMIL1 CARMIL2 CDK12 CDK18 CEP170 CEP89 CHAF1A CHAMP1 CLASP2 COL19A1 CTTNBP2NL DENND5B DOT1L DSP EEF2K EHBP1L1 EIF4B ELF4 ELK1 EMD EML3 EPS15L1 FAM53B GAL GPRC5A GPRIN1 GRB7 GTF2F1 H4C1 HMGB1 IGF2R INPP5F IRF2BPL ITGB4 KIAA1671 KLHDC4 KSR1 LARP1 LBR LDHB LMNA MAP1A MAP4K4 MAP7 MEPCE MICALL1 MYO18A NDRG1 NFATC1 NOTCH2 NR4A2 NUP210 OGFR OSBPL11 OSTF1 OXR1 PAK1 PARD3 PCYT1A PCYT1B PKM PNISR PPFIA3 PPHLN1 PPIA PPP4R3A PSIP1 PTK2 PTPN12 RBBP6 RBM25 RBMXL1 RFFL RNF20 RPL13 SASH1 SEMA4B SHB SMG1 SMG9 SMN1 SOS1 SPATS2L SPEN SPIRE1 SPRED2 SRRM1 STK10 STMN1 STRN4 STX12 SYNJ1 TANC2 TAOK1 TBC1D1 TBC1D10B TBC1D4 TBXA2R TCF20 TEX2 THOC2 TMPO TNRC18 TOE1 TPI1 TRAFD1 UCKL1 USF1 YWHAQ ZDHHC8 ZMYM3 ZNF318

Column: 41598_2018_29837_MOESM4_ESM.xlsx-Class1_sites_Dispase_Only-Gene_names
Caption: were decreased in comparison to those collected using the CR method (Fig. 3B, Table **S3**)  Supplementary dataset3
Genes (1030): ABCC2 ABCC5 ABCE1 ABR ABRAXAS1 ACACA ACAP2 ACIN1 ACTN4 ACTR8 ACVR1 ADAT1 ADD3 ADNP ADPRS AFAP1 AFDN AHCTF1 AHDC1 AHNAK AHNAK2 AIDA AIP AKAP1 AKAP11 AKAP12 AKAP13 AKAP8 ALDOA ALS2 AMPD2 ANAPC1 ANK2 ANKRD11 ANKRD12 ANKRD50 ANKZF1 ANLN ANO1 ANP32A AP1M2 AP2M1 AP4B1 APBB2 APC APOOL ARAF ARAP1 ARFIP1 ARFIP2 ARHGAP11A ARHGAP12 ARHGAP18 ARHGAP21 ARHGAP29 ARHGAP32 ARHGAP35 ARHGAP4 ARHGAP5 ARHGEF1 ARHGEF12 ARHGEF16 ARHGEF2 ARHGEF28 ARHGEF7 ARL6IP6 ARMC9 ASAP2 ASH1L ASNS ATAD2B ATE1 ATF7 ATF7IP2 ATL1 ATN1 ATP2B1 ATP2B4 ATP6V0A2 ATXN1L BABAM1 BAIAP2 BAZ1A BAZ1B BBX BCAR1 BCAR3 BCAS3 BCCIP BCL10 BCL6 BCL9L BCLAF1 BCR BLOC1S3 BLTP1 BNIP3L BOD1L1 BORCS6 BRAP BRD1 BRPF3 BRWD1 C11orf52 C1orf174 C1orf198 C2CD2L C2CD5 CABIN1 CACNB2 CAD CAMK1 CAMK2D CAMK2G CAMSAP1 CAMSAP2 CARHSP1 CASK CASKIN2 CBLB CCAR1 CCDC88C CCNB2 CCNK CCP110 CCT8 CDAN1 CDC42BPA CDC42BPB CDC42BPG CDC42EP2 CDCA2 CDK1 CDK12 CDK13 CDK16 CDK18 CENPA CENPB CEP170 CEP170B CEP350 CEP43 CEP95 CERS4 CERT1 CHCHD6 CHUK CINP CIRBP CKB CKS2 CLASP1 CLASP2 CLCN2 CLIP1 CLIP2 CLPB CLTA CLTB CLTC CMTM4 CNNM3 CNOT12 CNOT3 CNP COG3 COIL COPG1 CORO7 COX19 CPNE3 CRTC2 CSDE1 CSNK1D CSTF2T CTNNA1 CTNND1 CTPS1 CTPS2 CTR9 CTTN CWC25 CYBRD1 CYLD DAB2IP DACT3 DAXX DBNL DCP1A DCP1B DCTN1 DDX10 DDX18 DDX20 DDX21 DDX39A DDX3X DDX42 DDX5 DENND5B DENR DGCR8 DGKD DIABLO DIAPH1 DICER1 DIP2B DISP2 DLG1 DLG5 DLGAP5 DMTN DNAAF5 DNAJB4 DNAJC14 DNAJC15 DNAJC2 DNAJC7 DNMBP DNTTIP2 DOCK1 DOCK6 DOCK7 DOCK9 DOP1A DOP1B DPYSL2 DSCC1 DSG2 DSP DST DTX3L DUSP4 DYNC1LI1 E2F3 EDC3 EEA1 EEF2K EEFSEC EEIG2 EEPD1 EFR3A EGFR EGLN1 EHBP1 EHD2 EHD4 EHMT1 EHMT2 EI24 EIF1AD EIF2AK4 EIF2D EIF3A EIF3C EIF3M EIF4B EIF4ENIF1 EIF4G1 EIF5 EIF5B ELK4 ELOA EMD EML4 ENAH EPB41L2 EPB41L5 EPC2 EPPK1 EPS15L1 ERBIN ERCC6L2 ERF ERO1A EXOC1 EXOC6 EXOC7 EXPH5 F3 FADS1 FAM120A FAM171A1 FAM193A FAM89B FAM91A1 FANK1 FARP1 FASN FBL FBRSL1 FBXO42 FGD6 FHIP1B FHOD3 FKBP8 FLNB FLVCR1 FNIP1 FOXP2 FRA10AC1 FRMD8 FRYL FTSJ3 FUBP3 FXR1 FYN FZD6 G3BP1 GAREM1 GART GATAD2B GCLC GCN1 GEMIN5 GIGYF1 GIPC1 GNL1 GOLGA2 GOLGA3 GPATCH8 GPD2 GPKOW GPSM1 GPSM2 GRAMD1C GRAMD2B GSK3A GTF3C3 GTSE1 GUCY1A1 GYS1 HAPSTR1 HASPIN HAUS3 HAUS6 HBS1L HDGF HDLBP HECA HECTD1 HERC2 HGS HIRIP3 HIVEP2 HK2 HLA-A HLCS HM13 HMGCS1 HMGN4 HNRNPA0 HNRNPA1 HNRNPA2B1 HNRNPA3 HNRNPK HNRNPM HOMER3 HOOK2 HPS4 HRH1 HSPA12A HSPB1 HYCC2 ICE1 IFIT5 IGF2BP3 IGSF9B IL17RA INF2 INPP4A INPPL1 IQGAP1 ITGA3 ITGB4 ITPKA ITPRID2 JADE3 JAG2 JAK1 JMJD1C JMY JPH1 JPT1 KANSL1 KARS1 KAT7 KAZN KDF1 KDM1B KDM2B KDM3B KDM6B KHSRP KIAA1217 KIAA1671 KIDINS220 KIF2A KIF4A KLC1 KLC2 KLC3 KMT2D KRI1 KSR2 LAD1 LARP4B LARP7 LARS1 LAT2 LBR LCOR LEO1 LIG3 LIMA1 LIMCH1 LIMD1 LIMK2 LIN37 LIN9 LLGL2 LRCH3 LRP8 LRRC1 LRRC41 LRRFIP1 LSG1 LSM1 LUC7L3 LUZP1 MACF1 MAGEB2 MAGED2 MAP1A MAP1B MAP2 MAP2K4 MAP2K7 MAP4 MAP4K2 MAP4K4 MAP7 MAP7D1 MAPK1IP1L MAPK8 MAPKAPK3 MAPKBP1 MAPT MARCO MARF1 MARK1 MARK2 MAST1 MAST2 MBD1 MBOAT7 MCC MCM3AP MDC1 MDH1 MDM4 MED1 MED13L MED17 MEF2C MELK MEN1 METTL3 MEX3D MFAP1 MFF MICAL2 MICAL3 MIDEAS MISP MKI67 MOB3A MON1B MOV10 MPHOSPH6 MPHOSPH9 MPLKIP MPP7 MRNIP MRPL24 MRTFB MSL1 MSL3 MSN MTCL2 MTDH MTMR14 MTUS1 MVP MYBBP1A MYCBP2 MYO1C MYO1E MYO3B MYO9A MYPOP NADK2 NAV1 NBEA NCAPH NCK1 NCOR1 NCOR2 NDC1 NDEL1 NDRG2 NDUFAF2 NEDD1 NEDD4L NEK1 NEK9 NELFE NEMF NFATC1 NFIC NFKB2 NFXL1 NGDN NHS NHSL1 NHSL3 NIFK NKAP NKRF NKTR NMD3 NMT2 NOLC1 NOP16 NOP2 NOP9 NRDC NSD2 NSF NSRP1 NSUN2 NUP107 NUP133 NUP153 NUP50 NUP62 NUP93 NUP98 NUSAP1 NXF1 OBI1 OGFR OGT ORC2 OSBP OSBPL10 OSBPL3 OSBPL5 OSTM1 OTUD3 OTUD4 PA2G4 PABIR2 PACS1 PALD1 PALLD PAN2 PANK4 PARG PARN PARP1 PARP14 PARP4 PATJ PATL1 PBK PCID2 PCIF1 PCM1 PCNX3 PCYT1A PDAP1 PDE4A PDLIM2 PDLIM5 PDS5A PDS5B PDZD8 PEAK1 PEBP1 PEX14 PEX3 PGAM5 PHACTR2 PHACTR4 PHF2 PHLDA2 PHLDB1 PHLDB2 PHRF1 PIAS4 PICK1 PIK3C2A PIK3R4 PIKFYVE PIN1 PIP4K2C PITPNM3 PITX3 PKD2 PKMYT1 PKN2 PKN3 PKP2 PKP3 PKP4 PLCD1 PLCG1 PLEC PLEK2 PLEKHA6 PLEKHH3 PLXNB2 PML PMM1 PNPLA2 PNPLA6 POC5 POGZ POLE POLR1A POM121 POP1 POU2F1 PPAN PPFIBP1 PPIA PPIG PPIP5K2 PPP1R13B PPP1R13L PPP1R18 PPP1R37 PPP2R5D PPP3CB PPP4R1 PRAG1 PRICKLE3 PRIM2 PRKAB2 PRKAR1A PRKCD PRKCE PRKD2 PRKDC PROSER2 PRP4K PRPF40B PRPSAP1 PRR14L PRRC2A PRRC2B PRRC2C PRRT4 PSD3 PSEN2 PSMC5 PSMD1 PTBP3 PTGES2 PTK7 PTPDC1 PTPN1 PTPN12 PTPN13 PTPN14 PTPN23 PTPN6 PTPRA PTPRF PTPRJ PUF60 PUS7 PWWP2B R3HCC1L R3HDM1 RAB11FIP5 RAB2B RAB3GAP2 RAB3IP RABEPK RABGAP1L RACK1 RAD51C RAD9A RAF1 RAI14 RALBP1 RALGAPB RAN RANBP2 RANGAP1 RAP1GAP2 RAPGEF6 RASAL2 RASGRP2 RB1 RBBP6 RBBP8 RBL2 RBM10 RBM14 RBM26 RBM42 RBM6 RBMX RBMXL1 RCOR1 RDH11 RDH13 REEP4 RELA RELB RELCH REV3L RFFL RFWD3 RGL3 RGS12 RHBDF2 RICTOR RIF1 RIMS2 RIOK2 RMDN2 RNASEH2A RNF126 RNF14 RNF141 RNF169 RNF213 RNF214 RNF31 ROCK1 RPA1 RPAP3 RPL26 RPS10 RPS3 RPS6KA1 RPS6KA2 RPS6KA4 RPS6KA5 RPS6KB1 RRS1 RSRC2 RTF1 RUFY1 RUNX2 SACK1B SACK1H SAMD4B SART1 SASH1 SAXO6 SBF1 SC5D SCRIB SCYL2 SCYL3 SDAD1 SDC3 SEC23IP SEC62 SERPINB9 SET SETD1A SETD2 SETX SF3A1 SFN SGMS1 SH2D5 SH3BP4 SH3GL1 SH3KBP1 SHB SHKBP1 SHROOM3 SIN3A SIPA1L3 SLAIN2 SLC12A2 SLC12A6 SLC12A7 SLC19A1 SLC20A1 SLC2A1 SLC31A1 SLC38A7 SLC39A10 SLC39A6 SLC45A1 SLC4A7 SLC5A3 SLC71A2 SLC7A6OS SLF2 SLIRP SMAGP SMARCA4 SMARCAD1 SMARCC2 SMG7 SMG8 SMG9 SMPD4 SNAP29 SNRNP200 SNTB1 SNTB2 SNX1 SNX18 SNX19 SNX33 SON SOS1 SP100 SPAG7 SPAG9 SPATA2L SPECC1 SPECC1L SPICE1 SPINDOC SPRED2 SPTBN1 SRCAP SRGAP2 SRP14 SRRM1 SRRM2 SRSF10 SRSF2 SRSF3 SRSF4 SRSF5 SRSF6 SRSF7 SSBP4 SSH1 STAT1 STAU2 STIM1 STIM2 STMN1 STRIP2 STRN STX4 STX7 STXBP1 STXBP4 SUB1 SUGP2 SUPT20H SUZ12 SVIL SYN2 SYNJ1 SYNPO SYNRG SYTL4 TACC1 TACC2 TAF2 TALDO1 TANGO6 TAOK2 TASOR2 TBC1D10A TBC1D14 TBC1D16 TBC1D2 TBC1D22B TBC1D23 TBC1D4 TBC1D5 TCF25 TCF7L2 TCOF1 TEDC2 TES TET2 TEX2 TFG TGFA TGFB1I1 THRAP3 THUMPD1 TICRR TIMM21 TIMMDC1 TJP1 TJP3 TLK1 TLK2 TMC6 TMEM123 TMEM151A TMEM63B TMF1 TMPO TNRC6A TNRC6B TNS3 TOM1 TOP1 TOP2A TOP2B TPM1 TPM3 TPM4 TPR TPRN TRAF2 TRAK2 TRAPPC14 TRAPPC8 TRAPPC9 TRIM24 TRIM28 TRIM47 TRIM5 TRIM72 TRIO TRIOBP TRIP12 TRPM7 TSC22D4 TSG101 TTC7A TTLL12 TULP4 TUT7 TYK2 U2AF1 UBA6 UBAP1 UBAP2L UBASH3B UBE2E3 UBE2M UBE2O UBE4B UBR4 UBR5 UFD1 UFL1 ULK3 UNC45A UQCRC1 UQCRH USO1 USP11 USP15 USP24 USP3 USP36 USP42 USP54 USP8 UVSSA VAMP8 VANGL1 VAPB VARS1 VASP VCL VCPIP1 VPS13D VPS37A WAC WAPL WDR1 WDR36 WDR44 WDR47 WDR55 WDR62 WIPF3 WIZ WRNIP1 WWC3 XAB2 XRN1 YES1 YJU2B YLPM1 ZBTB20 ZBTB4 ZC3H11A ZC3H13 ZC3H15 ZC3H18 ZC3HAV1 ZC3HAV1L ZCCHC14 ZDHHC18 ZDHHC7 ZFP64 ZFYVE27 ZGPAT ZKSCAN1 ZMYM3 ZMYND8 ZNF185 ZNF219 ZNF267 ZNF281 ZNF292 ZNF496 ZNF507 ZNF609 ZNF687 ZNF692 ZNF777 ZNHIT2 ZNRD2 ZYX

Column: 41598_2018_29837_MOESM4_ESM.xlsx-Class1_sites_Recovery_Only-Gene_names
Caption: were decreased in comparison to those collected using the CR method (Fig. 3B, Table **S3**)  Supplementary dataset3
Genes (489): AAK1 ABCF1 ABI2 ACAT1 ACLY ACTN4 ADAM22 ADGRG6 AFDN AFG2B AHCY AIMP2 AKAP12 ALDOA ALDOC ALMS1 ALYREF ANKLE2 ANKRD11 ANXA1 ANXA11 ANXA2 ANXA3 ANXA5 APBB2 APC APMAP ARAP3 ARHGAP29 ARHGAP39 ARHGEF40 ARHGEF5 ARL2BP ARPC1B ARPC5 ATP5F1A ATP5F1B ATP5MG ATP5PO AZI2 BCOR BLOC1S4 BLOC1S5 BLTP1 BLVRA BPTF BRD4 BRWD1 BSG BUD13 CACYBP CALR CAMSAP1 CANX CAP1 CAPN1 CBARP CCDC71L CCDC82 CCDC88C CCNL1 CCNT2 CCS CCT2 CCT4 CCT6A CCT8 CD40 CD44 CDC20 CDC42 CDK13 CELSR2 CEP350 CFL1 CIRSR CLASP2 CLIC1 CLIP4 CLTC CNOT12 CPNE7 CRABP2 CS CSE1L CTCF CTTN CUL4A CYFIP1 DCBLD2 DCUN1D4 DDX17 DDX50 DHX9 DIDO1 DOCK1 DOCK6 DOP1B DOT1L DROSHA DSG2 DUS3L EEF1B2 EEF1D EEF1G EEF2 EFHD2 EHBP1 EIF2S2 EIF3I EIF4A3 EIF4B EME1 ENO1 EPB41 EPHB4 ERBB3 ERO1A ERP29 ESYT2 EXOC8 EZR FAM171A2 FAM219B FAM53C FASN FAT1 FEN1 FGD1 FHOD3 FN1 FOXO3 FRA10AC1 FSCN1 FYTTD1 GAPDH GAS2L1 GBF1 GCC2 GDI2 GIT1 GLI2 GOLM2 GPHN GPI GPRIN1 GRAMD4 GRN GSTP1 GTF3C1 GTSE1 GTSF1 H1-0 H1-2 H1-4 H2BC26 H4C1 HARS1 HAUS6 HMGA1 HMGB2 HNRNPA1 HNRNPF HNRNPK HNRNPM HNRNPU HP1BP3 HSP90AA1 HSP90AB1 HSP90B1 HSPA5 HSPA8 HSPD1 HSPE1 ILF2 ILF3 INCENP INO80C ITFG2 ITGA5 ITGB4 ITGB6 KAT6B KCNH2 KDM4B KHSRP KIF1B KLF11 KMT2A KNL1 KNOP1 KRT18 KSR2 LAD1 LAMB1 LAMC1 LARP1B LARP4B LDHA LDHB LGALS1 LIG1 LINGO1 LMNA LMNB2 LPIN3 LRCH4 LTA4H MAP1A MAP1B MAP2 MAPT MARCKSL1 MARK1 MARK2 MARVELD2 MAST3 MATR3 MBD1 MCM3 MCM4 MDC1 MDH1 MED14 MICALL1 MLLT6 MLPH MRPL19 MRTFA MSLN MTHFD1 MTMR12 MYC MYRF NACA NAV1 NCOA7 NCOR2 NDRG1 NDUFV3 NECTIN2 NEDD4L NELFA NHS NHSL3 NID1 NIPSNAP2 NKTR NOLC1 NUCLEOLIN NUDC NUDT5 NUFIP2 NUTF2 OFD1 OPTN OSBPL5 OSBPL8 OSMR P4HA1 P4HB PA2G4 PABIR2 PACS1 PALM3 PARK7 PARP1 PCBP1 PCNA PDE4A PDIA3 PDIA4 PDIA6 PEBP1 PGD PGK1 PHB1 PHB2 PHF1 PHLDB1 PHPT1 PI4KA PIF1 PIK3R2 PIMREG PKM PKN2 PLEC PLEKHA1 PLEKHA6 PLEKHA7 PLEKHG5 PLEKHG6 PLIN3 PLS3 PPAT PPHLN1 PPIA PPIB PPIP5K2 PPM1H PPME1 PPP1R8 PPP2R5B PRDX1 PRDX2 PRDX3 PRKD2 PRPF31 PRRC2B PSIP1 PSMB6 PSMC2 PSMD1 PSMD14 PSMD3 PTGES3 PTPN14 PTPRU PXN RAB7A RACK1 RAI14 RAN RAPGEF5 RARS1 RASSF2 RBMXL1 RFX7 RIN1 RNASE7 RNF10 RPL11 RPL13 RPL14 RPL15 RPL17 RPL18 RPL18A RPL22 RPL23 RPL23A RPL27A RPL28 RPL29 RPL3 RPL30 RPL31 RPL5 RPL6 RPL7 RPL8 RPL9 RPN1 RPS11 RPS13 RPS14 RPS15A RPS16 RPS2 RPS21 RPS25 RPS28 RPS3 RPS3A RPS4X RPS5 RPS6 RPS6KB1 RPS7 RPS8 RPS9 RPSA RPTOR RRM1 RSL1D1 RUVBL1 S100A14 S100A16 SACK1B SASH1 SCD SDHA SEC16A SEPSECS SET SETD2 SF3B3 SFN SFSWAP SFXN1 SFXN3 SH3KBP1 SH3PXD2A SH3RF1 SHCBP1 SHMT2 SIPA1 SIRPA SLC12A2 SLC25A3 SLC35F3 SLC3A2 SLTM SMG6 SMS SNIP1 SNRNP70 SNRPD2 SNRPD3 SNU13 SPAG9 SPECC1 SPEG SPEN SPIRE1 SPTBN2 SRRM2 SRRT SRSF3 SRSF4 SSBP1 SSH1 STAT3 STAU1 STIM2 STMN2 STX12 SUN2 SYNPO SYNPO2 TANC1 TANK TARDBP TBC1D1 TBC1D10A TBC1D15 TBC1D2B TCEA1 TCF20 TCP1 TET2 TICRR TJP2 TKT TMEM132A TMEM200B TMEM263 TNIK TOX2 TP53BP1 TPD52 TPI1 TRAFD1 TRAP1 TRIM46 TTBK2 TUFM TWF1 TXN UBA1 UBN1 ULK2 UNG USP24 USP36 VARS1 VASP VCAN VCP VDAC1 VDAC2 WASHC2A XBP1 XRCC6 YEATS2 YWHAE YWHAZ ZCCHC7 ZFC3H1 ZFP36L1 ZFP90 ZMYND8 ZNF318 ZNF609 ZNF638 ZNF691 ZYX ZZZ3
